Paper: PMC5813239
Gene lists read by software from the paper's tables and supplementary files (Rummagene). Names were converted to human gene symbols, whatever the organism studied; row order is not kept.

Column: 41598_2018_21104_MOESM5_ESM.xlsx-markerGenes_sense-Unnamed_1
Caption: Supplementary Table 4
Genes (6): BEST1 OPN1LW OPN1SW RGR RHO RPE65
